Gene lists read by software from the paper's tables and supplementary files (Rummagene). Names were converted to human gene symbols, whatever the organism studied; row order is not kept.

Genes (6): RPS13 RPS17 RPS18 RPS16 RPS19 RPS15
Column: molecules-27-02632.nxml--Samples_1
Caption: (Ferric Reducing Ability of Plasma, FRAP) of 19 batches of dandelion are shown in **Table 2**  Total antioxidant capacity of 19 batches of dandelionS11S12S13S14S15S16S17S18S19

Paper: PMC9101216
